Source: Rummagene, which extracts columns of genes from supplementary tables. Genes are given as human symbols even where the study used another organism, and not in the table's order.

Genes (7): TLR10 TLR3 TLR4 TLR5 TLR7 TLR8 TLR9
Column: fcimb-14-1384420.nxml-Table_1-Toll-like_receptor

Paper: PMC11096519
